Source: Rummagene, which extracts columns of genes from supplementary tables. Genes are given as human symbols even where the study used another organism, and not in the table's order.

Genes (6): MAPK3, MAP2K2, MAPK1, MAP2K6, MAP2K3, RPS6KA4
Column: media-1.pdf-1-HGNC_Na

Paper: PMC10996454
